Paper: PMC8164853
Source: Rummagene, which extracts columns of genes from supplementary tables. Genes are given as human symbols even where the study used another organism, and not in the table's order.

Column: ACN3-8-1279-s002.xlsx-miRNAs-DEGs-1-Supplementary_File_7; ACN3-8-1279-s007.xlsx-GMLs_Up-miRNAs-down_DEGs-Supplementary_File_6
Caption: Supplementary File 5. gProfiler analysis of DEGs from GML  Click here for additional data file
Genes (75): ABCA13, AMN, AP1S3, ARID2, ASAH2B, ATXN2L, AXDND1, BDP1, BPIFB2, CALU, CARF, CASP14, CBX5, CD300LG, CD44, CDC14B, CEACAM7, CEP128, CYP19A1, DDAH1, DDX19A, DNAJC14, DUSP16, DYNLRB1, EPN1, ERC1, FCGR2A, FUT2, FXYD5, GALNT7, GFAP, GLYR1, GNG7, GPATCH11, GPR173, HOXB8, HS6ST1, IQSEC3, ITGA11, KCTD15, LRIG1, MBD4, MDM4, MIDN, MMD2, NUCKS1, NUP43, PAQR3, PCDHGC5, PDE7A, PERP, PMP2, PNPLA2, PPP4R3A, PRR5L, PTPRJ, PURA, RAB35, RAPGEF1, RBM48, RBMXL1, RHOB, SEC62, SNX5, SPTLC1, SSX5, STK32B, STX17, STX2, TAOK1, TNNT2, UBXN4, USP34, XIAP, ZNF451

Column: ACN3-8-1279-s002.xlsx-miRNAs-DEGs-2-Supplementary_File_8; ACN3-8-1279-s006.xlsx-GMLs_Down_miRNAs-Up_DEGs-Supplementary_File_7
Caption: Supplementary File 5. gProfiler analysis of DEGs from GML  Click here for additional data file
Genes (72): ADAM11, ADAM19, ADAMTS13, AGPAT3, ALDOB, ALS2CL, C1QTNF9, CAND2, CCR8, CIDEC, CMTM1, CNR1, COL24A1, COL5A2, COPS7B, CRACDL, CSHL1, CTLA4, CYP26B1, DLGAP1, DMRT3, DMRTB1, E2F5, ELK4, ENTPD6, ENTPD7, ENTREP3, EPHA7, ESM1, FHIP2A, FRMD4A, GIT2, GRB14, HAPLN4, HMGCS2, HOXA5, HYAL3, HYAL4, IGF2BP1, ITGA4, LHX6, LRATD1, LRRC45, METTL15, MKLN1, NCKIPSD, NPR2, NQO2, P2RX5, PAPPA, PSPC1, QTMAN, RANBP10, RITA1, SCAMP5, SCML1, SEC22C, SLC52A1, SPTSSB, SRCAP, SVIP, TEPSIN, TLCD3B, TNFAIP1, TSTD2, UNC119B, VCF1, VMA21, WNT4, WTAP, ZNF362, ZNF80

Column: ACN3-8-1279-s008.xlsx-Sig_GML_DEGs-Supplementary_File_4
Caption: Supplementary File 4. Differentially expression genes (DEGs) in Gray matter lesion (GMLs) in MS brain  Click here for additional data file
Genes (391): AASS, ABCA13, ABCB5, ABCB8, ABI3BP, ACBD5, ACSF3, ADAM11, ADAM19, ADAMTS13, ADCY6, AGPAT3, ALDOB, ALS2CL, ANAPC2, AP1S3, APBB1IP, APOA5, APOOL, ARHGEF17, ARID2, ASAH2B, ASTN1, ATG2B, ATP23, ATXN2L, AXDND1, BBX, BCL2, BPIFB2, BRI3, BTBD9, C18orf54, C1QTNF9, C1orf105, CACNG1, CALU, CAND1, CAND2, CARF, CARMIL3, CATSPERT, CBX5, CCDC22, CCDC39, CCN4, CCR8, CD1A, CD44, CDC14B, CDK2, CENPI, CEP126, CEP128, CFAP46, CFAP47, CHRNA4, CHRNA6, CIDEC, CIMAP1A, CLEC4M, CLK3, CMTM1, CNR1, COL24A1, COL5A2, COPS7B, COX5B, CPT1C, CRACD, CRACDL, CRHR2, CRYBA4, CSHL1, CSTPP1, CTLA4, CYP19A1, CYP26B1, CYP2C9, CYTH3, DCTN1, DDAH1, DDC, DDX46, DICER1, DIPK1B, DLGAP1, DMAC2, DMRTB1, DNAAF1, DNAJC14, DPP6, DSG2, DST, DYNC1LI2, DYNLRB1, E2F5, EFCAB14, EFHB, EHBP1L1, EIF2AK3, ELF5, ELK4, EML4, ENTPD6, ENTPD7, ENTREP3, EPHA7, EPHB2, EPPIN, ERC1, ESM1, ESR2, EXOC7, FABP4, FAM3D, FARSB, FASLG, FBXL22, FCGR2A, FCRL5, FGD2, FHIP2A, FOXL1, FRMD8, FXYD5, GABRQ, GALC, GALNT7, GALT, GCAT, GEN1, GFAP, GGT7, GIT2, GJB4, GLYR1, GM2A, GNG7, GOT1L1, GPR173, GPRIN1, GPSM1, GRB14, GYPA, H1-5, H2BC1, HAPLN4, HAUS5, HCFC2, HDAC7, HELB, HFE, HMCN2, HMGCS2, HOOK2, HOOK3, HOXA5, HOXB8, HS6ST1, HUS1B, HYAL3, HYAL4, HYCC1, IBA57, IGF2BP1, IGLON5, IGSF3, IL5, IL5RA, INHBE, IQGAP1, IQSEC3, ITGA11, ITGA4, ITPKA, IVL, JCAD, KCNA10, KCNH2, KCTD15, KIF14, KIF20B, KIF27, KRR1, KRT38, KRTAP2-1, KRTAP3-2, LAMP1, LARS1, LCK, LHX6, LIFR, LMNA, LMTK3, LRATD1, LRFN3, LRIG1, LRRC15, LRRC45, LRWD1, LTK, LTN1, LZTS3, M1AP, MAGEB4, MARCHF6, MARK2, MBD4, MBNL1, MBNL2, MCM3AP, MCTS1, MDM4, MEDAG, METTL15, MGAT4D, MIDN, MKLN1, MMD2, MROH2A, MRPL9, MRPS12, MRTO4, MTAP, MTHFD2L, MTIF2, MTUS2, MYL4, MYLK2, MYSM1, NBAS, NCKIPSD, NDNF, NKTR, NPAS1, NPR2, NPRL2, NQO2, NRDC, NT5C1A, NUCKS1, NUP43, OR1E2, OR2H1, OR3A1, OR6B1, ORAI2, OSBPL6, OTUD4, P2RX5, PACRGL, PAPPA, PAX2, PCNX2, PDE6C, PDE7A, PDGFC, PEX16, PFDN4, PI4K2A, PLSCR1, PMP2, PNPLA2, PNRC2, POLRMT, PPP1R11, PPP1R3A, PPP6R3, PRKN, PRPF40A, PRR5L, PRRT3, PSPC1, PTPN7, PTPRB, PTPRJ, PURA, PYGO1, QTMAN, RAB35, RALGAPA1, RANBP10, RBM48, RBMXL1, RDX, RGS5, RIMS3, RITA1, RNH1, RPAP1, RTN2, RUNDC3B, RXYLT1, SAMM50, SAR1A, SAT2, SCAMP5, SCML1, SEC14L3, SEC22C, SECISBP2L, SERPINA6, SESTD1, SETDB2, SGSM1, SIAE, SIGLEC6, SIKE1, SLC19A1, SLC52A1, SLC6A13, SMARCC1, SMC3, SMG6, SNAPC4, SNRPN, SNX5, SOHLH2, SOS2, SPATA31E1, SPATA31F3, SPEF1, SPTLC1, SPTSSB, SRA1, SRCAP, SSUH2, SSX5, STAT5B, STK3, STK36, STX17, STX2, SVIP, TAS2R9, TEPSIN, TET2, TLCD3B, TM9SF3, TMC5, TMEM106B, TMEM115, TMEM151B, TMEM192, TMEM232, TMEM40, TMEM44, TMEM72, TNFAIP1, TNFRSF25, TNKS2, TNNI1, TNNT2, TREML4, TRIM10, TRIM7, TRPV3, TSTD2, TTLL13, TXNL1, U2SURP, UBXN4, UNC119B, UQCC5, URGCP, USP34, VCF1, VMA21, VPS9D1, VXN, WFDC13, WIPF3, WNT4, WTAP, XIAP, XRRA1, YIPF6, ZFP92, ZMAT1, ZNF157, ZNF333, ZNF362, ZNF397, ZNF451, ZNF530, ZNF626, ZNF713, ZNF80, ZPBP, ZSCAN1
